Paper: PMC8243423
Source: Rummagene, which extracts columns of genes from supplementary tables. Genes are given as human symbols even where the study used another organism, and not in the table's order.

Column: 12935_2021_Article_2037.nxml--Markers
Caption: CD58 expression was strongly related to the infiltration of CD8+ T cells (p = 0.0**4**)  The correlation of CD58 with immune-related, EMT-related, CSC-related markersp-valueCD45 (PTPRC)CD3DCD3ECD3GCD4FOXP3CD8ACD8BCD19CD79ACD86CD115 (CSF1R)CD66b (CEACAM8)CD11b (ITGAM)CCR7CD68CCL2iNOS (NOS2)HLA-DRB1CD163CD204 (MSR1)CD206 (MRC1)CD56 (NCAM1)KIR2DL1KIR3DL1KIR2DS4S100A1S100BVimentin (VIM)E-Cadherin (CDH1)Twist (TWIST1)Snail (SNAI1)N-Cadherin (CDH2)CD133 (PROM1)OCT4 (POU5F1)KLF4NANOGCD24ALDH1A1SOX2
Genes (25): ALDH1A1, CCL2, CCR7, CD163, CD19, CD24, CD3D, CD3E, CD3G, CD4, CD68, CD79A, CD86, CD8A, CD8B, FOXP3, HLA-DRB1, KIR2DL1, KIR2DS4, KIR3DL1, KLF4, NANOG, S100A1, S100B, SOX2
